Source: Rummagene, which extracts columns of genes from supplementary tables. Genes are given as human symbols even where the study used another organism, and not in the table's order.

Genes (20): MPC1, LDHA, BDH1, PDHA1, MPC2, PFKP, PDK2, PRPS1, G6PD, PFKM, CPT1A, OXCT1, LDHB, GAPDH, PRPS2, PC, CPT2, ACLY, PDK3, HK1
Column: pone.0320869.s001.xlsx-Sheet1-Gene_name

Paper: PMC12021231
